Paper: PMC4033420
Gene lists read by software from the paper's tables and supplementary files (Rummagene). Names were converted to human gene symbols, whatever the organism studied; row order is not kept.

Column: 676724.f1.xls-Sheet1-Candidate_genes_frequently_involved_in_CRC_pathways_and_the_corresponding_miRNAs_predicted_in_more_than_3_out_of_the_8_prediction_databases
Caption: Supplementary Table S1: presents a list of candidate genes frequently involved in CRC pathways and their potential targeting microRNAs. The targeting microRNAs were selected as the independent variables of the regression models based on the criterion that they are predicted by more than 3 out of the eight prediction databases  Click here for additional data file
Genes (12): SMAD2 APC TP53 BCL2 TGFBR2 KRAS MSH6 DCC MSH2 SMAD4 BAX MLH1
